Gene lists read by software from the paper's tables and supplementary files (Rummagene). Names were converted to human gene symbols, whatever the organism studied; row order is not kept.

Genes (6): ANO5, FKRP, FKTN, LARGE1, POMT1, POMT2
Column: TONEUJ-5-68.nxml--Designation
Caption: **1**  Congenital Muscular Dystrophies (CMD) and Limb-Girdle Muscular Dystrophies (LGMD) Characterized by Hypoglycosylation of α-DGFKRPLARGEFCMDPOMGnT1POMT1POMT2FKRP; DPM3POMT1POMT2

Genes (5): FKRP, FKTN, LARGE1, POMT1, POMT2
Column: TONEUJ-5-68.nxml--Gene
Caption: **1**  Congenital Muscular Dystrophies (CMD) and Limb-Girdle Muscular Dystrophies (LGMD) Characterized by Hypoglycosylation of α-DGFKRPLARGEFCMDPOMGnT1POMT1POMT2FKRP; DPM3POMT1POMT2

Paper: PMC3204415
